Paper: PMC9795048
Gene lists read by software from the paper's tables and supplementary files (Rummagene). Names were converted to human gene symbols, whatever the organism studied; row order is not kept.

Column: fonc-12-1056623.nxml--Gene
Caption: module in the PPI network consisted of 50 nodes and 868 edges ( Figures **3**)  Multivariate Cox regression analysisCD2SPNIL18CLEC7APTPRCTLR2GZMACD163TLR7
Genes (7): CD2, GAPDH, GZMA, IL18, PTPRC, SPN, TLR7

Column: fonc-12-1056623.nxml--Tag
Caption: module in the PPI network consisted of 50 nodes and 868 edges ( Figures **3**)  Multivariate Cox regression analysisCD2SPNIL18CLEC7APTPRCTLR2GZMACD163TLR7
Genes (9): CD163, CD2, CLEC7A, GZMA, IL18, PTPRC, SPN, TLR2, TLR7
